Gene lists read by software from the paper's tables and supplementary files (Rummagene). Names were converted to human gene symbols, whatever the organism studied; row order is not kept.

Genes (5): ARID1A, FBXW7, KDM6A, KMT2D, RB1
Column: mmc1.pdf-0-TP53; mmc3.pdf-8-TP53

Paper: PMC11406173
